Paper: PMC12357472
Source: Rummagene, which extracts columns of genes from supplementary tables. Genes are given as human symbols even where the study used another organism, and not in the table's order.

Column: 13102_2025_Article_1292.nxml-Table_1-Nickname
Genes (7): KRT1, KRT10, KRT3, KRT4, KRT5, KRT7, KRT9
